Paper: PMC4936300
Source: Rummagene, which extracts columns of genes from supplementary tables. Genes are given as human symbols even where the study used another organism, and not in the table's order.

Column: 12885_2016_2476_MOESM1_ESM.xlsx-1C_run_validity-Unnamed_3
Genes (6): B2M, CALM2, ERBB2, ESR1, MKI67, PGR
